Paper: PMC10197460
Source: Rummagene, which extracts columns of genes from supplementary tables. Genes are given as human symbols even where the study used another organism, and not in the table's order.

Column: 12935_2023_2944_MOESM2_ESM.docx-1-Antibody
Caption: 1.5 × 105 cells/mL or **2**  Additional file 2. Methods
Genes (10): ANPEP, CD14, CD19, CD2, CD33, CD34, CD38, FUT4, NCAM1, PTPRC
